Paper: PMC3979161
Gene lists read by software from the paper's tables and supplementary files (Rummagene). Names were converted to human gene symbols, whatever the organism studied; row order is not kept.

Column: ar4408-S1.pdf-0-Unnamed_2
Caption: interrogated by real-time PCR low density array (LDA; Applied Biosystems) for the expression of 9**1**  Additional file 1Low density array (LDA) design. (I) Internal reference and target genes investigated by cDNA LDA; green indicates internal reference genes. Highlighted genes are those selected for inclusion in additional real-time q-PCR analysis. (II) Catalogue numbers for pre-designed primer-probe sequences used in LDA analysis. Highlighted catalogue numbers are those for assays used in additional real-time q-PCR analysis. LDAs and primer-probe assays were supplied by Applied Biosystems (UK)  Click here for file
Genes (8): CD4, IL15, IL17A, IL17B, IL17C, IL17D, IL6, IL6R

Column: ar4408-S1.pdf-0-Unnamed_4
Genes (8): CCL7, CCR2, CSF3, CXCL1, CXCL8, GAPDH, LIF, OSM

Column: ar4408-S1.pdf-0-Unnamed_6
Genes (10): CCL2, CCR1, CX3CR1, HPRT1, IL17RA, IL17RB, IL17RD, IL18, TNFRSF1A, TNFRSF1B

Column: ar4408-S1.pdf-0-Unnamed_8
Genes (8): ACTB, ADAM17, CASP1, CCL5, CXCL2, IL1RAP, IL6R, OSMR

Column: ar4408-S1.pdf-0-Unnamed_10
Genes (6): CCL13, CCL3, CCL8, CXCL10, CXCL3, CXCR2

Column: ar4408-S1.pdf-0-Unnamed_12
Genes (8): ACKR2, CCL4, CCR3, CCR5, CCR6, CCR7, CCR8, CX3CL1
